Paper: PMC11413040 (part 1 of 2)
Source: Rummagene, which extracts columns of genes from supplementary tables. Genes are given as human symbols even where the study used another organism, and not in the table's order.

Column: 41598_2024_72844_MOESM1_ESM.xlsx-Table_S6-Unnamed_2
Genes (969): AATF ABCA2 ABCA5 ABCB6 ABCF2 ABCF3 ABCG1 ABHD18 ABI3 ABL1 ABTB2 ACAA2 ACOT2 ACTN1 ACVR2A ACYP1 ADAM8 ADD1 ADD3 ADHFE1 ADK ADPRM AFAP1L2 AGAP1 AGPAT3 AGPS AGRN AHR AHSA1 AIP AKAP8 ALG13 ALKBH7 AMZ2 ANAPC11 ANAPC4 ANAPC7 ANK3 ANKRD10 ANKRD11 ANTXR1 ANXA2 ANXA4 ANXA6 AP1B1 AP1S2 AP2A2 APCDD1 APMAP ARFGAP3 ARFIP2 ARGLU1 ARHGDIA ARHGEF37 ARHGEF4 ARL14EP ARL2 ARL6IP6 ARMC1 ARMC6 ARPC1B ARPC5L ARPIN ARRDC1 ASTE1 ASXL1 ATF4 ATG101 ATG12 ATG4C ATMIN ATP1B1 ATP2C1 ATP5MG ATP5PD ATP5PF ATXN7L3B AUTS2 AZIN1 B2M BAG4 BATF3 BCL2L12 BCL7B BFAR BMI1 BMP4 BNIP2 BRCA2 BROX BST2 BTD BTF3 BUD23 BZW1 C1QTNF1 C1orf116 C3orf52 CA11 CALR CAMK2G CAMK2N1 CAMKK1 CAMLG CAPN2 CAST CAVIN4 CBLN3 CBR1 CBS CCDC125 CCDC28B CCDC34 CCDC61 CCDC86 CCM2L CCNL1 CCS CCT6A CD151 CD180 CD302 CDC40 CDC42SE2 CDH1 CDK18 CDK9 CDKN1A CDKN2C CDON CDYL2 CEBPZ CEBPZOS CFAP20 CFAP298 CHCHD10 CHCHD2 CHCHD5 CHN2 CHST1 CHST11 CHTOP CIAPIN1 CIBAR1 CILK1 CIMIP2A CKB CLDN23 CLIC1 CLIC4 CLIP1 CNKSR1 CNOT11 CNRIP1 CNST COA1 COG2 COG8 COL12A1 COL4A1 COL6A2 COMMD1 COPG1 COPRS COPS4 COQ10B COQ9 COTL1 COX7A2 COX7C CPD CPOX CREG1 CRELD2 CRK CRTC1 CSE1L CSRP2 CTBP1 CTNND1 CTSB CTSD CTSF CTSH CTTNBP2NL CUEDC2 CXCR2 CYBC1 CYCS CYFIP1 CYP2R1 DALRD3 DCAF5 DCBLD2 DCDC2B DDI2 DDIT4 DDR1 DDX39B DDX3X DDX50 DDX59 DDX6 DENND10 DENND11 DEPDC5 DGCR2 DGKD DHDDS DHODH DHPS DHX15 DIP2A DLC1 DLG2 DLL1 DMAC1 DNAJB12 DNAJB2 DNAJB6 DNAJC10 DNAJC12 DNHD1 DNM2 DNMBP DNPH1 DPT DSN1 DTYMK DVL3 DYRK1A E2F5 ECE1 ECHDC3 ECSCR EDEM2 EEF1G EEF2 EEIG1 EHBP1L1 EIF1 EIF1AX EIF2S2 EIF3E EIF4A2 EIF5 EIF5A ELF3 ELL2 ELOB EMG1 EMP3 ENO1 ENOPH1 ENPP2 ENSA EPB41 EPC1 EPCAM EPHA1 ERN1 ETFA ETFB ETNK2 EVA1B EVA1C EXOC4 EXOSC5 EXT1 F8 FAHD1 FAM107B FAM111B FAM117A FAM120A FAM120C FAM151A FAM168B FAM193A FAM20B FAM32A FASTKD1 FAU FBXW4 FGF9 FHIP2A FHOD1 FKBP1A FKBP4 FLT1 FN3K FOXA1 FOXF1 FPGS FREM2 FRZB FSCN1 FSTL1 FUBP1 FXR1 FYN GABPB1 GALM GALNT15 GALNT7 GBGT1 GCDH GEMIN7 GFPT1 GGA1 GHDC GINS2 GIT2 GK GLIS3 GLUL GNA12 GNAI2 GNAS GNG5 GNPDA2 GOLPH3 GORASP2 GOT2 GPAT3 GPATCH4 GPR137B GPS1 GRINA GSTM5 GTF2A2 GTF3C2 GTF3C6 GTPBP8 GUF1 GULP1 GYG1 H1-0 H2AJ HACL1 HDAC2 HDAC5 HDHD5 HEBP2 HELZ HERC6 HES1 HIBCH HIPK3 HLCS HMG20A HMGB1 HNRNPA0 HNRNPC HNRNPD HPGD HSP90AB1 HTRA3 HYCC1 IBTK ICA1 IER5 IFI30 IFNAR1 IFNGR2 IFT70A IGF2R IL10RB IL34 IL6R ILKAP IMMP2L IMP4 INCA1 ING5 INKA1 INSYN1 IPO5 IRAG1 IRF1 ISCA1 ISG20L2 ITFG1 ITGA6 ITGA9 ITGB1 ITGB8 ITIH5 ITPRID2 JAGN1 JAK1 JMJD1C JPT1 JUN JUND KANK4 KCNK7 KCTD12 KCTD20 KCTD9 KDR KIF15 KIF26B KLC4 KLHL12 KLHL38 KPNA3 KRCC1 LAMB1 LARP4B LCOR LDLRAP1 LEPROT LGALSL LIPT2 LIX1L LLGL2 LMTK2 LOC102724023 LRIG1 LRP11 LRP12 LRRC41 LRRC59 LRRC8E LSM1 LSM2 LSS LTBP4 LYRM7 MAFB MAGEF1 MAL2 MAML3 MAN1B1 MANF MAP7D1 MAPDA MAPKAPK2 MAST2 MBD2 MBD4 MCC MCM3 MCM8 MCRIP1 MED18 MED28 MED29 MED6 MEF2D MESP2 METTL6 MFNG MGAT4B MGLL MGST1 MICU1 MICU2 MID1IP1 MIMS1 MINDY2 MITD1 MKNK1 MLEC MMADHC MMP14 MORN1 MRPL2 MRPL20 MRPL27 MRPL3 MRPL30 MRPL34 MRPL41 MRPL53 MRPL58 MRPS11 MRPS12 MRPS26 MRPS34 MRPS6 MT-ND4L MTAP MTCH2 MTHFR MTIF3 MTMR3 MVB12A MXRA7 MYL12B MYLK MYO1C MYO1E NAA35 NAA38 NAB1 NABP2 NAGLU NAXD NBEAL2 NCEH1 NCMAP NCOR1 NDFIP2 NDRG2 NDUFA11 NDUFA7 NDUFAF2 NDUFB10 NDUFC1 NDUFC2 NDUFS5 NECAP2 NEK9 NF1 NFYA NGEF NHSL3 NIFK NIT1 NME2 NMNAT1 NNT NOLC1 NOTCH1 NPM3 NPR1 NQO2 NR1H2 NR2F6 NRARP NRF1 NSDHL NSL1 NSMAF NSMCE1 NT5C2 NT5C3B NUP188 NUP214 NUP98 OAS1 OCA2 OLA1 OPA1 OPLAH OSGEP P4HB PAAF1 PABPN1 PAQR8 PATL1 PAXBP1 PCMTD2 PCNT PDCD10 PDCD11 PDE2A PDE9A PDIA6 PDLIM7 PER1 PFDN2 PGLS PGM5 PGP PGRMC2 PHF12 PHF3 PHLDA3 PHLDB1 PICALM PICK1 PIM3 PIN1 PIP5K1B PITRM1 PJA1 PKD1 PKM PKN1 PKP4 PLCD1 PLEKHF2 PLEKHG5 PLP2 PLXDC1 PMM1 PNO1 POLB POLR3D POLR3E PP2D1 PPARD PPIA PPIB PPIP5K2 PPP1CC PPP1R14B PPP1R37 PPT2 PRDM10 PRKAR2A PRKD3 PROB1 PRR15L PRUNE2 PSMB6 PSMC5 PSMD2 PSME1 PSME3IP1 PSMG1 PSMG4 PTCD3 PTGDS PTK2B PTN PTP4A1 PTPRS PUS7 PYGB QDPR QSOX2 QTMAN RAB1B RAB20 RAB29 RAB33B RAB5A RAB6A RABGAP1 RAC3 RACK1 RAD51D RALB RALY RAMP1 RASAL1 RBBP4 RBM34 RBPMS RCAN3 RCBTB1 RCN1 RETREG2 REV1 RFLNB RFTN1 RGL2 RHBDL2 RHOD RIN3 RLF RMC1 RNASEK RNASEL RNF125 RNF130 RNF167 RNF220 RNF7 RNH1 ROCK1 ROR2 RPGRIP1L RPL10A RPL11 RPL15 RPL17 RPL18A RPL19 RPL23 RPL29 RPL31 RPL32 RPL37 RPL38 RPL6 RPL7 RPL7A RPLP0 RPLP2 RPS10 RPS11 RPS13 RPS14 RPS15 RPS16 RPS18 RPS23 RPS25 RPS27 RPS28 RPS3 RPS3A RPS6 RPS7 RRAS RRAS2 RRP1 RSAD1 RSPH14 RSRC2 RTCA RTL8A RTRAF RUBCN RWDD2B RYK S100A11 S100A14 SART3 SBF2 SCARF2 SCPEP1 SDCBP SDE2 SDHA SDHAF2 SDHB SDHD SDR39U1 SEMA3F SEMA4A SEPTIN2 SEPTIN7 SERBP1 SERP1 SERTAD4 SESTD1 SETX SF3B6 SFPQ SFT2D1 SGK3 SGPP1 SH3BP5 SH3GLB2 SIK2 SIMC1 SKI SLC15A4 SLC20A2 SLC25A10 SLC25A11 SLC25A34 SLC25A44 SLC2A3 SLC33A1 SLC35E1 SLC38A2 SLC40A1 SLC41A1 SLC44A2 SLC49A4 SLC4A2 SLC71A2 SLC7A5 SLC7A6OS SLC9D1 SLFN12 SLTM SLX9 SMARCA5 SMIM10L1 SMIM3 SMIM7 SNAPC4 SNRNP40 SNRPC SNTB1 SNU13 SNW1 SOX18 SP3 SPART SPDYA SPEG SPI1 SPON2 SPPL3 SPRED1 SRPX SRSF7 SRXN1 SSBP3 SSR2 SSRP1 SSU72 ST3GAL4 STAM2 STARD10 STAT1 STK3 STK32C STK40 STRADB STX2 STXBP2 STXBP5 SUMO3 SUPT4H1 SUPV3L1 SUV39H1 SWI5 SYN1 SYNC SYNJ1 SYNM SYPL1 SYS1 TACC1 TAF10 TAF15 TAF1C TAPT1 TARS2 TAX1BP1 TBC1D13 TBC1D5 TBCC TBL3 TCAF1 TCF7L1 TDP2 TEAD3 TFE3 TFIP11 TGIF1 THAP4 THEM4 THEM6 THEMIS2 THRA TIGAR TIMM13 TIMM17A TIMM17B TIMM50 TINAGL1 TM4SF1 TM4SF19 TMA16 TMBIM1 TMED10 TMED4 TMEM129 TMEM168 TMEM17 TMEM171 TMEM184B TMEM208 TMEM218 TMEM235 TMEM60 TMEM94 TNFAIP6 TNPO2 TOMM7 TOP1 TOP2A TOPBP1 TPD52 TPPP TPST2 TRABD TRAF4 TRAF6 TRAPPC5 TRAPPC6B TRIM44 TRIP10 TRPT1 TRUB2 TSPAN15 TSPAN6 TSPYL2 TSSK4 TTC3 TTC32 TTC38 TTC7A TTLL1 TUBA1C TUBB6 TUBGCP5 TUSC2 TWIST1 TXLNA TXN2 TXNDC5 TXNL1 U2SURP UAP1L1 UBE2B UBE2D4 UBE2G2 UBE2V1 UBTF UBXN1 UBXN4 UBXN7 UCK2 UFC1 UFM1 UGGT1 UGT1A1 UGT2B4 ULK1 UPF1 UQCC1 UQCRB URGCP USO1 USP16 USP3 UTP14A UTRN VAMP4 VAPB VARS1 VCL VMA22 VMP1 VPS13D VPS26C VPS4B VRK1 VWA5A WAS WASF3 WDR33 WFS1 WIPF1 WIPF2 XPO6 XRCC1 XYLT2 YARS1 YLPM1 YME1L1 YRDC YWHAE ZBTB33 ZBTB41 ZC3H14 ZC3HAV1 ZDHHC23 ZDHHC3 ZDHHC5 ZFAND2B ZFAND5 ZFAND6 ZFP36 ZFP36L1 ZFP36L2 ZFP64 ZFR ZKSCAN1 ZNF197 ZNF385D ZNF488 ZNF592 ZNF703 ZNF710 ZRSR2 ZSCAN31

Column: 41598_2024_72844_MOESM1_ESM.xlsx-Table_S7-Table_S7_Tissue-specific_mRNA_of_23_tissues_in_black_goats
Genes (84): ADGRA3 AHNAK ALOX15B ANKRD29 ANXA5 AQP12B ARF3 ARMC12 ATP4B BHLHA15 BMX C1QTNF5 CAPN10 CARMIL2 CBX5 CCDC32 CCDC68 CEP128 CFAP43 CLEC10A COMMD3 DAXX DIO1 DLK2 DMWD DSC1 EGLN2 EIF4H EXOSC6 FAT2 GHRL GKN1 GNG12 GOLGA5 HSF2BP IFT43 IKZF5 INSL6 LIFR LYG1 MESP1 NFU1 NMU ODF2L OR4C3 PAX1 PGAP3 PIGY POFUT2 PPARGC1A PPP1R3G PRPF38A PRTG PYCARD PYURF RANBP9 RGS19 RNASE9 RND1 RPS12 RRP1B RUNDC1 SAA1 SETD4 SHISAL1 SLC19A1 SLC30A9 SLC4A11 SLC7A6 SNX21 SORD SSH3 STK32A STRN SYT7 TFF1 TRAPPC10 TRIAP1 TSEN2 TUBGCP3 WDR70 ZBTB45 ZNF263 ZNF814

Column: 41598_2024_72844_MOESM1_ESM.xlsx-Table_S7-Unnamed_1
Genes (239): ABCD2 ADGRD2 ADGRV1 AFF2 AGO3 ANKRD63 ANXA7 ANXA9 APLNR AQP8 ARAP3 ARFGEF3 ARL6IP5 ASPRV1 ATF7 ATP10D ATP13A1 B3GALNT2 BBX BEND7 BPIFB1 BPNT2 C2CD2L CACNA1A CAPNS1 CBFA2T2 CCDC90B CDC42SE1 CDCA8 CELA2A CELF3 CENPK CFAP161 CFAP97 CHD8 CHSY3 CLCA1 CLMN CMTM4 CPNE2 CTNND2 CYP11A1 CYP26B1 DACH2 DAP DDX42 DKK3 DLGAP2 EAPP EIF2B3 EML4 ERGIC1 EXOSC9 EXTL3 F2RL1 FABP7 FBLN7 FBXL7 FBXO21 FGF13 FGF18 FGF2 FHIT FLVCR2 FOXP2 FRRS1L FSIP1 GABBR2 GABRG2 GADD45B GBP2 GGH GLRB GPN1 GPR183 GPRC5C GRTP1 GTF2E2 HEY1 HOXC11 IGSF8 IL15RA IL17RB IL1R1 INPP4A INTS6 ITGB1BP1 JMJD4 KCND2 KCNIP1 KCNJ14 KCTD3 KIF18A KIF18B KLC3 KLHL23 L3MBTL3 LAMC1 LENG8 MACROH2A1 MAFK MAN1A1 MED21 METTL23 MIA3 MPEG1 MST1R MUL1 MYOM3 NADSYN1 NALF1 NAT1 NCAPH NELL1 NEUROG1 NFXL1 NFYB NGDN NLRP3 NMRK1 NOX4 NPAS4 NPC1 NR4A3 NRCAM ORC3 OSMR PADI6 PAQR5 PCDHA10 PCNX1 PDHB PIWIL1 PLA2G2E PNKP POLE4 POLR2K PPEF2 PPP1R12C PRDM15 PREX1 PRKAB1 PROP1 PRPH PRSS12 PTGIS PTGS1 PTPN11 PYROXD2 QPCT RAB11FIP5 RAB4A RABGGTB RAD54L RAPGEF2 RAPGEF4 RC3H1 RCBTB2 RCN3 REPS1 RGS3 RIMS3 RIMS4 RRP8 SAFB2 SCAMP4 SCAMP5 SEMA4G SEMA6D SERF1A SEZ6 SFXN5 SH2D2A SH3GLB1 SH3RF3 SH3TC1 SHROOM1 SIKE1 SIX5 SKIC3 SLC12A7 SLC18B1 SLC24A4 SLC25A12 SLC29A1 SLC35D4 SLC39A4 SMC3 SNIP1 SNX24 SNX25 SOX4 SPATA20 SPG21 SRP68 STKLD1 STX4 STXBP5L TEX28 TMEM106A TMEM117 TMEM119 TMEM212 TMEM238 TMPRSS15 TOX TREX2 TRIO TRIR TRMT5 TRPM2 TSC1 TSPAN14 TTC27 TTC4 TTC6 TTPA TXNRD3 U2AF1 UBALD2 UGT1A6 UIMC1 UNK UPK1A USH1C VIPR1 VMA21 VPS13B VPS26B VPS37A WDR18 WNT11 WT1 ZDHHC17 ZMIZ1 ZNF558 ZNF764 ZSCAN20 ZSCAN21

Column: 41598_2024_72844_MOESM1_ESM.xlsx-Table_S7-Unnamed_2
Genes (209): ABCD1 ABHD11 ACCSL ACP3 ACSBG2 ADD2 AFDN AIMP2 AK1 AKAP3 AKNAD1 ALDH1A2 ARHGAP20 ARHGEF39 ARL13B ASCC1 ASIC2 ATP6V0B BARHL1 BAZ1A BBS7 BCAM C1QTNF8 CACNA1D CACNA1F CADM1 CALN1 CAMK1G CAPN5 CCDC121 CCL16 CCL5 CCR3 CD59 CEP83 CHGB CNPY2 COX19 COX7B2 CPA5 CRHR1 CTXN2 CYLD DAB1 DAZL DEPDC7 DERL2 DHH DHX16 DHX8 DMGDH DNAAF6 DOP1B DQX1 DRC1 DUSP15 EEF2KMT ELP4 FBXW9 FGF17 FKBP1B FOXB1 FTMT GABRA2 GALNT12 GEMIN4 GLIPR1 GMNN GPD2 GPR88 GPX6 GRM6 GRXCR1 GSDMB GSPT1 H2BC14 HAUS3 HDHD2 IFT122 INF2 ING1 INTS8 ISG15 KBTBD11 KCNH5 KCTD11 KIF3C KIFC3 KRT24 KRT83 LAMB4 LATS2 LCN9 LIMS2 LIN28B LONP1 LRRC63 LY6H MAP4K3 MAP7D2 MCF2 METTL16 MRFAP1 MRPL18 MTIF2 MTMR1 MVD MYO10 NECTIN3 NEUROD6 NFATC2 NFKBIE NHLH2 NKAPD1 NKX6-3 NMS NOX5 NOXA1 NPVF OOSP1 OR4C16 OR4K5 OR51S1 OR5K1 OR9K2 ORAI3 PANK1 PCP2 PCYT2 PEF1 PFKM PGK2 PILRA PIPOX PIWIL4 PMCH POLR2C PPM1K PPP1R17 PPP1R3E PPP2CA PPP4R1 PRAMEF27 PRKCG PRKCSH PVR RAB2B RALGAPA2 RDH12 RHBDD1 RHEB RNF17 RPS19BP1 RTTN S100A7 SEC24D SFXN4 SH3GL2 SHFL SHISA8 SHPRH SIM2 SIX6 SLC22A11 SLC25A19 SLC30A1 SLC67A1 SLC7A14 SLITRK4 SMYD4 SNX18 SOHLH1 SOX12 SOX2 SOX6 SPATA13 SPIN1 SPINT4 SPPL2B SSNA1 STK26 SUCNR1 SYTL3 TBKBP1 TDRKH TEK TEKTL1 TEP1 TMED8 TMEM132B TMEM132C TMEM239 TMEM240 TMEM33 TMSB4X TPP2 TTC39A TXNDC9 UBE2K UCHL5 USP10 USP12 WFDC11 ZDHHC19 ZNF227 ZNF324 ZNF621 ZNF777 ZNF804B

Column: 41598_2024_72844_MOESM1_ESM.xlsx-Table_S7-Unnamed_3
Genes (213): ABCB1 ADAM30 ADAMTS17 AFAP1L1 AGR2 AKAP5 ALOX15 ANAPC1 ANKRD34A AP2A1 APELA ARID1B ARID3B ASB17 ASB9 ASIC5 ATP8A1 B3GALT5 BICDL1 BNIP1 BRINP1 BSND C1QTNF12 C5AR1 CALCOCO2 CAMK2B CAPN14 CBX4 CCDC42 CCDC66 CD101 CD2 CDK2 CFAP47 CGAS CGNL1 CHMP7 CHRM1 CIDEA CIMIP2B CLCN3 CLIP4 CLPTM1L CNTROB COX18 CPNE3 CPTP CSF3R CYP24A1 DCHS2 DDX49 DEF6 DIMT1 DKK2 DLEC1 DNAH10 DNAI3 DPYSL2 DUS1L EBPL EIF4E EPS8L1 FAAP100 FANCG FANCI FBXO48 FUT1 FUT3 GABRG3 GATAD2A GCSAML GDA GEMIN2 GGT5 GLRA1 GPALPP1 GPR20 GPR68 GRAMD1B GRIK4 GRIN3A GRK1 GSE1 GSTT4 HCN4 HMGB4 HMX2 HOXA13 HTR1A HTR3B HYDIN IFNA14 IGF2BP1 IGSF9 IL10 IL1RAPL2 INSL5 IRF7 ISL1 ITGA1 ITGB1BP2 ITIH2 ITK ITPR2 ITPRID1 KIF23 KLHDC10 KRT39 KRT71 KRT82 LAMC2 LEF1 LMNTD2 LPCAT2 LYPD8 MAFA MCF2L MED31 MOXD1 MSMP MVB12B NAIF1 NEFM NEK3 NES NTNG2 NUDT14 NUDT21 NXPE2 OPN1SW OR10C1 PAIP1 PARVA PCDHA4 PHACTR3 PIP4K2C PKNOX1 PNLIP POLR1A POLR1B POLR2I POU3F4 PRDM7 PRR30 PRSS55 PTPN9 PUSL1 RAB3A RAD51AP2 RALGPS1 RARA RASSF3 RAVER2 REG4 RIPK4 RIPPLY1 RNASE1 RNF175 RNF19A ROR1 RPRM RYR3 S1PR1 SAMD10 SBSPON SEC23A SEMA6C SFXN3 SH2D3C SHC1 SIK3 SLC16A1 SLC22A4 SLC25A40 SLC26A2 SLC28A1 SLC36A2 SLC38A12 SLC39A10 SLC46A3 SLC67A2 SLCO2B1 SMIM40 SOCS7 SOX13 SULT1B1 TACR1 TFF2 TIGD6 TMDD1 TMEM106B TMEM126B TMEM221 TMEM225B TNNI3K TNS2 TPK1 TRMT44 TRPV2 TTL UBASH3A UBE2R2 UPB1 WDR43 WDR45 WDR64 WWP1 YJU2 ZBTB42 ZFP28 ZNF280C ZNF432 ZNF609

Column: 41598_2024_72844_MOESM1_ESM.xlsx-Table_S7-Unnamed_4
Genes (199): AADAC ACCS ADAP2 ADRA2A AFG2A AGBL1 AKAP17A ANKRD23 ANKRD34C ANKRD39 AP4S1 APCDD1L APLF ARHGAP22 ARHGAP28 ARHGAP36 ARID5A ARMCX2 ASPDH AVP BACE2 BBS10 BCAS1 BEST2 BIRC6 BLTP1 BTF3L4 BUB3 CA14 CACNA2D3 CALCOCO1 CATSPERZ CCNA1 CCNE1 CD207 CD48 CDC25A CDK20 CEP290 CLBA1 CLEC4F CLRN3 CNR1 COG5 COPZ1 CRABP1 CTXN3 CUL5 CXCR4 DAP3 DDX18 DMRTA2 DNAH1 DNMT3A DTD2 EIF4G3 ELMO2 EOMES EPS15L1 EXOC6B FAM219A FBXL16 FEM1C FKBP7 FLRT3 GABRG1 GP6 GPR33 GPR61 GRAMD2A GREB1 GZMH HADHB HFM1 HIVEP1 HMBOX1 HMCES HSPG2 HYAL4 IL26 KATNA1 KAZN KCNG3 KIAA0040 KIFC2 KRT84 LECT2 LHX3 LIPA LOXL1 MAPKAPK3 MBNL2 MCM9 MEF2C METTL25 MINPP1 MPPED1 MTFP1 MX2 MYH3 MYO16 NCK2 NCOA1 NEIL2 NEU3 NHLRC4 NIPAL1 NKPD1 NOL4 NSMCE4A NTAQ1 NUP88 NYNRIN OR10H2 OR8I2 OTUD6A PARP2 PAX4 PCOLCE2 PHF23 PLA2G2D PLEKHA4 PNPLA8 POFUT4 POLR1D PRKCQ PRMT8 PRPSAP2 PRSS48 PRSS56 PTBP2 PTPN7 R3HCC1L RAB18 RALGAPA1 RASSF1 RBM15 RBM45 RGS1 RILPL1 RORB RRS1 RSL1D1 SAC3D1 SBK1 SCAF1 SDR16C5 SDS SDSL SERTAD2 SH3BGR SLC15A5 SLC1A2 SLC38A9 SLC8A2 SMYD5 SNRNP35 SOCS5 SPAG11B SPATA9 SPRN SPTLC3 SRC SRRM4 SSTR5 STRN3 SYNDIG1 SYNPR TAB2 TAS2R38 TASOR TCP11L1 TCTN1 TCTN3 THBS2 TLDC2 TMEM145 TMEM170B TMEM209 TNFAIP2 TNFRSF11B TNS4 TPGS2 TPH1 TRIM65 TRPC1 TTLL3 UBAP1 UBE2V2 UEVLD UGGT2 UPRT WNT1 WSB2 ZBED6 ZBTB38 ZC2HC1B ZNF572 ZRANB3

Column: 41598_2024_72844_MOESM1_ESM.xlsx-Table_S7-Unnamed_5
Genes (97): AGBL5 ALDH3A1 AMD1 AMIGO1 ANKZF1 ARHGAP17 ARHGEF40 ATP11A BEX1 BFSP2 CAMK1 CCDC15 CCDC77 CCN5 CCNYL1 CDH11 CFAP410 CHST8 CLEC19A COL6A6 CRYAA CRYBA1 CRYBA2 CRYBA4 CRYBB1 CRYBB2 CRYBB3 CRYGB CRYGS DCT DISP3 EEIG2 EPB41L4A ERCC5 GABRQ GAD1 GATM GJA8 GPX5 GREB1L GRIFIN ICOSLG IL22 IRS4 KCNG4 KIAA1210 KLHL26 KYAT1 LENEP LGSN LHFPL1 LIM2 LRIT1 MAGEB4 MCTP1 MFSD8 MMP17 MT4 MTHFSD NECTIN4 NKX1-2 NPSR1 OPTC OR7A10 PARP3 PIGF PIGH PMFBP1 PRICKLE4 RBPJL RPE65 RPRD1B SAMD13 SCN4A SDC4 SETD9 SFSWAP SHISAL2B SLC12A6 SLC18A3 SLC6A4 SLCO2A1 SLCO4C1 SRP19 SYCE3 TMEM132D TSPAN16 TYRP1 TYW5 UQCC6 WBP2 YBX2 ZNF512 ZNF613 ZSCAN4 ZSWIM1 ZSWIM3

Column: 41598_2024_72844_MOESM1_ESM.xlsx-Table_S7-Unnamed_6
Genes (190): ABCD4 ABHD15 ABHD16A ACBD5 ACD ACOX3 ACSL5 ADCY3 AHCYL1 AIRE ALDH5A1 ALKBH6 APOBEC2 ARFRP1 ARIH1 ARL14 ARMCX3 ASCL3 ATP6AP1 AUP1 BEND4 BRIX1 CABLES2 CAVIN3 CBL CCDC30 CCT4 CD1E CDH22 CDKL2 CFHR2 CHRNB4 CIDEC CLDN8 COG4 COQ8A CSF1 DECR2 DOK4 DRAM2 DTNB DUOXA1 ECPAS EIF3A EMC8 EPPIN EPS8L3 ERCC2 EZH1 FABP4 FAM135A FAM240A FASN FBXO28 FSTL3 G0S2 GBP5 GCH1 GDF6 GPATCH2 H2AC11 HACD1 HELLS HERPUD2 HRH2 HS3ST4 HTT IFNK IL17D IL17RC IL4R IMPG1 INAFM1 INHBA INPP5E INTS6L ISM1 ITGA7 JUP KCNJ6 KCNK9 KRTAP27-1 LAS1L LOXL2 LRRD1 LYPD6 MAEL MANEA MBTPS2 MFSD6 MORC2 MORN4 MPI MPPE1 NECTIN1 NEO1 NFIC NRBP1 NTSR1 NUBP1 NUP58 OR10A4 OR2S2 OR4F21 OR51V1 OR52A5 OR52B2 OTUD1 P2RX1 PALM PET100 PEX13 PEX2 PIGL PIGQ PIGT PLEK POLR2H PPIL4 PPP2R3B PRDM4 PSAT1 PTPRQ PWWP3B RAB15 RAB26 RAB5C RBM4B RER1 REXO4 RNF157 RWDD4 SEZ6L2 SFRP5 SLC17A9 SLC18A2 SLC25A30 SLC39A2 SMAD5 SMIM1 SNUPN SNX3 SOCS3 SPAG1 SPR SPX SRRD SSC4D TAGLN3 TALDO1 TAOK3 TARDBP TECPR2 TET3 TLE2 TLE3 TM9SF2 TMEM223 TMEM255B TMEM59 TMEM88 TNPO3 TOP3A TRAK1 TRARG1 TREX1 TRIM62 TRMT6 TTC39C UFL1 USP2 UST UTP23 VEZF1 VPS26A VPS39 VTI1A VTI1B WDR62 WDR83 WNT5A WWOX YIPF2 ZBTB3 ZC3HAV1L ZDHHC2 ZFYVE19 ZIC5 ZNF341 ZNF705A

Column: 41598_2024_72844_MOESM1_ESM.xlsx-Table_S7-Unnamed_7
Genes (195): ABRA ADAM9 ADGRG5 AKAP10 ANKRD24 ARHGEF3 ASZ1 ATP2A2 B3GNT2 BEND5 BST1 C5 CACNA2D1 CAMK4 CAND2 CASC3 CASQ2 CATSPER1 CCDC22 CCN3 CCN4 CCND1 CCNJ CDC42BPA CDH8 CEP126 CFAP126 CFAP54 CFTR CHD7 CIAO2B CLDN3 COLGALT2 CPLANE1 CTSZ CWC22 CXXC5 CYLC2 DMRTB1 DNAI7 DUOX2 DUSP8 EDIL3 EDN3 ELF1 EP400 EPHA4 EPYC EXOC3 EYA2 FAM149B1 FANCB FBP2 FOXJ3 GALNT17 GARNL3 GLI2 GPT GRB7 GRID1 GSTM1 GUCY1A1 HDDC3 HIP1 HNRNPA3 HNRNPF HPDL HTRA2 IFT25 IGSF9B INPP5J ISOC1 KCNK1 KIF20A KPNA6 LARP6 LAT LINGO1 LIPG LTF LYPD1 MBD6 MCOLN2 MEOX1 METAP2 METTL17 MOCOS MRPL37 MT-ATP6 MTDH MYADML2 MYBPC3 MYL2 MYL3 MYL7 MYOM2 NALF2 NDUFA8 NET1 NKX2-5 NOG NTMT2 NUDCD2 OGFR OGT OR2T1 PDK2 PHF7 PLPPR1 POC5 POGK POLDIP2 POLR3B PPAT PPFIA3 PRP4K PRSS8 PTGS2 PURG PWWP3A RABEP2 RAD23B RDH10 RLN3 RNASE4 RPP40 RPS6KA5 RRP9 S100PBP SAP130 SCN8A SEBOX SEMA3D SEMA4C SFR1 SKA1 SLBP SLC25A17 SLC25A3 SLC30A7 SLC5A10 SNRNP70 SOS2 SPACA5 SREBF1 SUCLG1 SURF1 SYN2 TAC1 TAF1D TAPBPL TBX3 TCAP TET2 TGDS TMEM121 TMEM245 TMEM35A TMTC1 TNNI3 TNNT2 TOX4 TP53I13 TPCN1 TPM1 TRHDE TRIM45 TRMT61A TSLIG1 TTC9C TUBE1 UBE2G1 UBE2W ULBP1 ULK4 UNC5B USF2 USP37 USP7 VKORC1 VN1R4 VPS9D1 YWHAZ ZBTB7A ZC3H6 ZCCHC17 ZCCHC9 ZCWPW1 ZDHHC6 ZNF215 ZNF234 ZNF24 ZNF502 ZNF524 ZNF606

Column: 41598_2024_72844_MOESM1_ESM.xlsx-Table_S7-Unnamed_8
Genes (216): ACSL1 ADCY1 AFF1 AGPAT1 AKTIP ALDH1A3 APBA1 ARHGAP9 ATP6V1E2 BCL7A BCOR BMERB1 BOC BORCS5 BRDT BTBD1 C8G CACNG3 CARTPT CBLN1 CBR3 CBX3 CCDC110 CCDC59 CCSER2 CD3D CDKL1 CENPF CEP120 CEP85L CH25H CHERP CHMP6 CHRNA3 CHRNA7 CLCN2 CLDN17 CLDND1 CNTNAP4 COA3 COMMD6 CORO1A CSTF2 CWC15 DCC DEFB118 DGAT2 DHX58 DMRTC2 DNAJC25 DNAJC5B DNTT DSE DUX1 DYNC1I1 DYNC1I2 EFCAB3 EFR3B EIF2AK3 ELFN1 EMC3 ERFE ERFL ESYT2 FAM161B FAM181A FAM209A FAM222A FAM78A FBXO39 FEZF2 FKBP2 FMO4 FOXP4 FUT9 GABRB1 GAP43 GLA GLIS1 GPR180 GRIA4 GTF2B GYS1 HEG1 HOXB1 HRH4 HRK HS6ST3 IL12A INO80 JADE2 JPT2 KAT14 KATNB1 KCNJ9 KLF11 KLHDC9 KMO KRIT1 LCA5L LEMD1 LY6G6D MAP3K2 MBLAC1 MDM2 MED14 MFSD1 MRPL13 MRPL4 MRPS17 NAP1L1 NEURL1 NFRKB NKX2-2 NOD2 NOS1 NPRL2 NR1H3 NRN1 NUP133 OARD1 OR10Q1 OR1G1 OR51I1 OR51M1 OR52A1 OR52E2 OR52E4 OR52E8 OR52J3 OR52M1 OR52N2 OR5AN1 OR5B12 OR5D13 OR5L2 OR8J3 OR8K1 OTOG OVCH2 PATJ PKIB PLD6 PMP2 PPDPFL PPP3CC PPP4R2 PRKRA PRLH PRSS58 PTPRU PYCR3 RAB14 RAB22A RAD54L2 RAD9B RALYL RASGRP3 RBM18 REC8 RGS13 RHBG RHOBTB3 RNASE11 RNF182 RO60 RTP2 RXFP2 SAMD5 SAPCD2 SCN2B SCO1 SELPLG SF3B2 SH3GL3 SHC2 SIGLECL1 SKOR1 SLC17A6 SLC35C1 SLC35D2 SNPH SON SORCS1 SOX3 SPIN2B SPPL2C STAU2 SUN1 SUSD5 TBC1D4 TBPL2 TBR1 TBXAS1 THOC1 THOC6 THRAP3 TLR5 TLX3 TM9SF1 TMEM178B TRAPPC13 TREM2 TTC7B UBQLN3 UCN UQCRFS1 UTS2R WDFY1 YJEFN3 ZBTB5 ZFYVE1 ZG16B ZNF22 ZNHIT1 ZW10

Column: 41598_2024_72844_MOESM1_ESM.xlsx-Table_S7-Unnamed_9
Genes (217): ACE ACSS3 ADAMTS8 ADARB2 AIF1L AK8 AKR7L AKT1S1 AKT3 ALDH4A1 ALG11 AMBRA1 AMPD2 ANKRD33B ANKS1A APOM ARHGAP11A ASH2L BAZ2A BLOC1S2 BLVRB BORCS8 C1QB CA8 CABP7 CCDC142 CCDC51 CCL1 CD8B CDKN2D CDX2 CENPB CHKA CLOCK CNTNAP3 CYFIP2 DACT3 DCUN1D5 DESI1 DISP2 DLAT DLST DRG2 DRGX DSCAML1 DUSP1 DYNLT2 EFCAB6 EID1 EIF3J ELOVL1 ENPP7 EPRS1 ERC1 EXOC3L2 F2RL3 FAM161A FER1L5 FGF19 FOSB FRMPD4 FXYD6 GATA6 GCLM GDF3 GIPR GOLGA3 GOLM2 GRWD1 GSR GSTZ1 GTSE1 H2BC12 HELT HERC5 HEXB HOXC8 HOXD3 HTR5A IFFO2 IFNE IGFL1 IRGC ITPRIPL1 JRK KCNC3 KDM4A KIF2C KLHDC7A KLHL17 KLK15 KPNA2 LHFPL4 LHFPL5 LIN9 LIX1 LMAN2L LRFN2 LZTR1 MAD2L1BP MAGEA10 MAGI1 MAML1 MAP4K2 MARK3 MCM7 MEF2A MEIS1 MEP1B MIOS MLN MPRIP MRTO4 MS4A18 MYPOP NAT14 NDE1 NDUFAF7 NEDD1 NFE2L3 NKAPL NOL12 NR3C1 NUAK1 OMD OR10H1 PABIR1 PBX3 PCDHAC2 PCDHGB6 PCGF1 PFAS PFN3 PIP5KL1 PKLR PLA2G10 PLCB3 PLPPR5 PLXNA1 POMT2 POU4F3 PPP1R10 PPP5C PRM2 PRR3 PSD PSD4 PTGES3L PTPN1 PUS1 PXDN RAB3B RANBP2 RANBP3 RASSF9 RBM23 RCE1 RGL3 RGS8 RMDN2 RNGTT RPS6KL1 RSF1 RTN4R SCAND3 SDHAF3 SEC24A SELENOO SEMA6B SH2D1B SLC35B1 SLC37A1 SLC6A12 SOWAHC SP2 SPDYE4 SPOPL SRF SRRM3 ST6GAL2 STX5 SYT12 SYTL2 TARBP1 TATDN2 TDRD6 TERF2IP TGM7 THAP2 TMEM63C TMEM92 TMPRSS13 TNRC6A TRHR TRPC3 TRPM1 TSPYL4 TYSND1 UBAC2 UBAP1L UNC45B WDR20 WDR59 WNK4 XCL1 ZFY ZNF408 ZNF569 ZNF582 ZNF583 ZNF593 ZNF7 ZNF76 ZNF835 ZNF865 ZRANB1 ZSWIM6

Column: 41598_2024_72844_MOESM1_ESM.xlsx-Table_S7-Unnamed_10
Genes (204): ABCG8 ABLIM3 ADAM21 ADCY4 ADGRA2 ADORA2B ANKHD1 APC ARHGAP6 ASPSCR1 AVIL BTBD17 BTNL2 BUB1 C10orf71 CAMKMT CCDC18 CCDC185 CD226 CD7 CDCA7 CER1 CHMP2A CHTF18 CIRSR CLDN9 CLHC1 CLPSL2 CNOT2 CPSF3 CTU2 CYB561D1 CYP2S1 CYP2W1 CYS1 DCP1B DDHD2 DDR2 DENND4B DENND6B DNASE1L1 DPYSL3 DRAXIN E2F2 EARS2 ENTREP1 ERCC6 ERMP1 FABP6 FAM124A FAM3B FCAR FERMT3 FFAR1 FIGNL2 FKBP10 FNTB FOXE3 FOXI3 FOXM1 GGCX GINM1 GINS4 GMNC GOLGA7B GPATCH2L GPKOW GPR132 GRIK5 GRIN1 GSTT1 H2AZ1 HAP1 HDAC8 HNMT HOMER1 HSBP1 HSF2 HTR2A IL32 IL36B INHA INKA2 IRAK2 IRF2BP2 ISOC2 JAKMIP2 KCNK10 KNCN LCTL LDLR LENG9 LIG3 LRCOL1 LY6G5C LYG2 MAGEA9 MAP3K3 MEGF9 METTL15 MGME1 MMAB MPST MS4A10 MUC16 NAA15 NAALAD2 NBL1 NDFIP1 NDST4 NDUFV3 NEK10 NLN NOC4L NSD1 NTM OR2M2 PADI1 PADI3 PADI4 PAGE1 PAPLN PARP16 PATE2 PGAM5 PI16 PIF1 PLA2G2A PLD5 PLK1 PLXNA3 POPDC3 PRKCE PRR19 PRR36 PSEN1 PTCHD3 PTGDR PTPRF RAD51AP1 RALGAPB RASGEF1C RASGRF1 RBM46 RNASEH2B RNF186 ROM1 RRM1 RRM2 RSPH6A RUVBL2 RXFP3 SBK2 SEPTIN14 SERTM1 SFRP1 SHROOM3 SLC30A3 SLC35A3 SLC36A3 SLC66A3 SLCO5A1 SMIM34 SMNDC1 SOX17 SRGAP3 SSH1 ST7 TARBP2 TENT5A TERT TIFA TIMM10B TLNRD1 TMEM125 TMEM52 TMPRSS3 TNFRSF13B TNFSF12 TOR4A TP53 TRIM23 TRPM4 TSPAN13 TULP2 TYRO3 UBE2L3 UBXN2A UQCC3 UROD VAT1 VEGFB VEZT VPS37D VWA7 WDR19 WFIKKN2 ZFP37 ZNF16 ZNF474 ZNF567 ZNF581 ZNF585A ZNFX1
